Paper: PMC12328429
Source: Rummagene, which extracts columns of genes from supplementary tables. Genes are given as human symbols even where the study used another organism, and not in the table's order.

Column: SupplementaryFile1.xlsx-Sheet1-425_genes_GeneseeqPrime_panel
Genes (364): ABCB4, ADGRB3, ADH1A, ADH1B, ADH1C, AFDN, AIP, AKT1, AKT2, AKT3, ALDH2, ALK, AMER1, APC, AR, ARID1A, ARID1B, ARID5B, ASCL4, ASXL1, ATF1, ATIC, ATM, ATRX, AURKA, AURKB, AXIN2, AXL, B2M, BAD, BAK1, BAP1, BAX, BCL2, BCL2L11, BCR, BIRC3, BLM, BMPR1A, BRAF, BRCA1, BRCA2, BRIP1, BTG2, BTK, BUB1B, CASP8, CBL, CBLB, CCND1, CCNE1, CD74, CDA, CDC73, CDH1, CDK10, CDK12, CDK4, CDK6, CDK8, CDKN1A, CDKN1B, CDKN1C, CDKN2A, CDKN2B, CDKN2C, CEBPA, CEP57, CHEK1, CHEK2, CREBBP, CSF1R, CTLA4, CTNNB1, CUL3, CUX1, CXCR4, CYLD, CYP19A1, CYP2A13, CYP2A6, CYP2A7, CYP2D6, CYP3A5, DAXX, DDR2, DENND1A, DHFR, DICER1, DLL3, DNMT3A, DPYD, DUSP2, EGFR, EML4, EP300, EPAS1, EPCAM, EPHA2, EPHA5, EPHB2, ERBB3, ERBB4, ERBIN, ERCC1, ERCC2, ERCC3, ERCC4, ERCC5, ETV1, ETV4, ETV6, EWSR1, EXT1, EXT2, EZH2, FANCA, FANCC, FANCD2, FANCE, FANCF, FANCG, FANCI, FANCL, FANCM, FAT1, FBXW7, FGFR1, FGFR2, FGFR3, FGFR4, FH, FLCN, FLT3, FLT4, FOXA1, FOXP1, FRG1, GATA1, GATA2, GATA3, GRIN2A, GRM8, GSTM1, GSTM4, GSTM5, GSTP1, GSTT1, HDAC2, HDAC9, HGF, HLA-A, HNF1A, HRAS, HSD3B1, IDH1, IDH2, IFNG, IFNGR1, IGF1R, IKBKE, IKZF1, IL7R, INPP4B, JAK1, JAK2, JAK3, JARID2, JUN, KDM5A, KDM6A, KEAP1, KIF1B, KIT, KITLG, KLLN, KMT2B, KMT2C, KRAS, LHCGR, LMO1, LRP1B, LYN, MAP2K2, MAP2K4, MAP3K1, MAP3K4, MAP4K3, MAX, MCL1, MDM2, MDM4, MECOM, MED12, MEF2B, MEN1, MET, MGMT, MITF, MLH1, MLH3, MLLT1, MLLT3, MPL, MSH2, MSH6, MTHFR, MTOR, MUTYH, MYCL, MYCN, MYD88, MYH9, NAT1, NBN, NCOR1, NF1, NF2, NFE2L2, NKX2-1, NKX2-4, NOTCH1, NOTCH2, NOTCH3, NPM1, NQO1, NRAS, NRG1, NSD1, NTRK2, NTRK3, PAK3, PALB2, PALLD, PARP1, PARP2, PAX5, PBRM1, PDCD1, PDE11A, PDGFRA, PDGFRB, PGR, PHOX2B, PIK3C3, PIK3CA, PIK3R1, PIK3R2, PKHD1, PLAG1, PLK1, PMS1, PMS2, POLE, POLH, POT1, PPARD, PPP2R1A, PRDM1, PRF1, PRKACA, PRKACG, PRKAR1A, PRKDC, PRSS1, PRSS3, PTCH1, PTEN, PTK2, PTPN11, PTPN13, PTPRD, RAC3, RAD50, RAD51, RAD51B, RAD51C, RAD51D, RAD54L, RAF1, RARA, RARG, RASGEF1A, RB1, RECQL4, RELN, RET, RHOA, RICTOR, ROS1, RPTOR, RRM1, RUNX1, RUNX1T1, SBDS, SDC4, SDHB, SDHC, SDHD, SEPTIN9, SETBP1, SGK1, SLC34A2, SLC3A2, SLC7A8, SMAD2, SMAD4, SMARCA4, SMARCB1, SMO, SOS1, SOX1, SOX14, SOX2, SOX21, SPRY4, SRC, SRY, STAG2, STK11, STMN1, STT3A, SUFU, TAP1, TAP2, TEK, TEKT4, TET2, TGFBR2, THADA, TMEM127, TNFAIP3, TNFRSF11A, TNFRSF14, TNFRSF19, TNFSF11, TOP1, TOP2A, TP53, TP63, TPMT, TSC1, TSC2, TSHR, TTF1, TUBB3, TUBB4A, TUBB4B, TUBB6, TYMS, U2AF1, UGT1A1, VAMP2, VEGFA, VHL, WAS, WRN, WT1, XPA, XPC, XRCC1, YAP1, ZNF2, ZNF703

Column: SupplementaryFile1.xlsx-Sheet1-139_genes_Vanguard_MRD_panel
Genes (138): AKT1, AKT2, AKT3, ALK, APC, AR, ARAF, ARID1A, ARID2, ASXL1, ATM, ATR, ATRX, AXL, BCL2L11, BRAF, BRCA1, BRIP1, BTK, CD274, CD74, CDA, CDH1, CDK4, CDK6, CDK8, CDKN1B, CDKN2A, CDKN2B, CHEK2, CREBBP, CTNNB1, CYLD, CYP2B6, CYP2C19, CYP2D6, CYP3A4, CYP3A5, DDR2, DHFR, DNMT3A, DPYD, EGFR, ERBB2, ERBB3, ERBB4, ERCC1, ERCC2, ERCC4, FAT1, FBXW7, FGFR1, FGFR3, FLT4, FRG1, GATA4, GNAS, GRIN2A, GSTM1, GSTP1, GSTT1, HDAC9, HGF, HRAS, IDH1, IDH2, JAK1, JAK2, KDR, KEAP1, KIT, KMT2A, KMT2C, KMT2D, KRAS, LRP1B, LZTR1, MAP2K1, MAP2K2, MED12, MET, MLH1, MTHFR, MTOR, MYC, NBN, NF1, NF2, NFE2L2, NOTCH1, NQO1, NRAS, NTRK1, NTRK3, PBRM1, PDCD1, PDCD1LG2, PDGFRA, PDGFRB, PIK3CA, PIK3CD, PTEN, PTPN11, QKI, RAF1, RB1, RECQL4, RELN, RET, RHOA, RICTOR, ROS1, SBDS, SDC4, SETD2, SF3B1, SLC34A2, SMAD2, SMAD3, SMAD4, SMARCA4, SMARCB1, SOX2, STAG2, STAT3, STK11, TET2, TGFBR2, TP53, TPMT, TSC1, TSC2, TYMS, U2AF1, UGT1A1, VEGFA, WRN, XRCC1
